Paper: PMC5457750
Source: Rummagene, which extracts columns of genes from supplementary tables. Genes are given as human symbols even where the study used another organism, and not in the table's order.

Column: ECAM2017-4946031.nxml--Gene_symbol
Caption: the most important molecular targets of the DSSD syndrome [10, 19]. As shown in **Table 3**  Expression of AQPs in each groupAQP1AQP3AQP4AQP5AQP6AQP8
Genes (6): AQP4, AQP8, AQP1, AQP6, AQP5, AQP3
